Paper: PMC11579347
Source: Rummagene, which extracts columns of genes from supplementary tables. Genes are given as human symbols even where the study used another organism, and not in the table's order.

Column: 41514_2024_Article_179.nxml-Table_3-Gene_Nearest_Gene
Genes (5): MYH6 ESR1 BCAS2 ACO1 HSPA5

Column: 41514_2024_179_MOESM2_ESM.xlsx-Supplementary_Table_1-Gene
Genes (245): GPR39 NABP1 PECAM1 TLR4 STAT3 B3GNT2 CDA MTTP NPAS2 OPRM1 MTOR MAP2K5 ERCC4 SYNE3 TYK2 XKR6 ZNF230 DPYD SULT1C4 LMO1 TNFRSF1A COL18A1 PDE4D RREB1 BST1 RETN ACO1 ADD2 ANXA6 CHEK2 FADS3 SLC16A9 AGT PLEC BARD1 ADIPOQ KDR DCC SYK MTHFD1L RPTOR PSORS1C1 DUT STARD3 RXRA FBXL7 CYP1A1 SLC44A4 APOB ESR1 APOC1 GAB2 TP73 TXNRD1 GALNT14 CAT AGAP2 CRMP1 ANKS1A ABCC2 PGR SBNO1 UBE2L3 FNDC5 JAZF1 MTHFR MYH6 SMAD3 DNMT3B OPRD1 TINCR HMGB1 PDE1C CCDC170 KRAS TRPS1 KIF3A PPARD BRCA2 RAN HMGCR FAAH SKAP1 CCN2 FTO EXO1 ERAP1 CASP8 SLC47A1 MAD1L1 PCSK7 AIF1 TRIM33 CHMP4C BCAS2 HSPA5 CPZ SLC6A2 CACNG5 ZFPM2 MAP3K1 CSF1R SH3GL2 CTNNA2 IL6R GRIN1 FLT1 PRICKLE1 PTK2B SLC6A3 COBLL1 NTM OGG1 CACNA1A ZMIZ1 SYNGR1 GATM VPS41 IL1RAP SEMA6D TGFB1 LRRC31 HSPA6 BCO1 CMIP ADRB1 SLC13A3 CD80 FSHR WFS1 TLR3 SLC22A1 SLC23A2 IP6K3 INSR CDYL2 LIPA ADH1C CYP19A1 FERRY3 ARL15 HLA-DQA1 GRIK4 ORAI1 PDLIM5 CD209 DOT1L UBASH3A MCPH1 ABCA1 AAGAB SPATA31F1 CASR MX1 ARFGEF2 GABRA1 RALY NAT1 CETP GPC5 EXOC4 PRKAA1 TAS1R2 INSIG2 SLC22A5 CCDC97 MMP20 ICAM1 ETAA1 CTLA4 IGF1 KIF5A MYO3B RIT2 AURKB SHBG RAI1 ICOS NR1H3 SEPHS1 GSDMA NEURL1 AKNA CYP24A1 TG GCKR PARP1 NR1I3 GRAMD1B LIPG GALNT2 TERT MAGI2 XRCC1 SRR BICRA ITPKB MRAS IL17A VDR CFB MSH5 COMT COX20 IRS2 POLD3 DOCK6 MTNR1A WT1 CHI3L1 NR1H4 AKR1C3 PTPRJ YDJC OR4A47 GRM5 CELSR2 PTGS2 IL18 CELF1 BRIP1 PRC1 BTBD9 KLF14 DCBLD1 SNX29 ACKR1 CLEC16A SPATA13 ATG16L1 TNFRSF10A SLC14A1 SMOC2 CASP10 FOXO3 ELL2 RAD21L1 MLXIPL STAT4 NEFL IL4 DRD4 BRCA1 IGFBP3 LEPR
